Gene lists read by software from the paper's tables and supplementary files (Rummagene). Names were converted to human gene symbols, whatever the organism studied; row order is not kept.

Genes (28): AHCY, ASIP, BPIFA3, EDAR, FANCA, FRAS1, HERC2, IRF4, KITLG, LYST, MC1R, MMP24OS, MYO5A, NCOA6, NPLOC4, OCA2, PIGU, RNF144A, SLC24A4, SLC24A5, SLC45A2, TCHH, TCHHL1, TPCN2, TUBB3, TYR, TYRP1, WNT10A
Column: JFO-71-2145-s001.xlsx-Supplementary_Table_1-Unnamed_4

Paper: PMC13534952
